Paper: PMC11364504 (part 2 of 3)
Gene lists read by software from the paper's tables and supplementary files (Rummagene). Names were converted to human gene symbols, whatever the organism studied; row order is not kept.

Column: 41388_2024_3115_MOESM2_ESM.pdf-89-HEG1
Genes (32): H2AC6 H2BC21 H2BC5 HEPN1 HES5 HEY1 HFE HGFAC HHAT HKDC1 HLA-E HMGCL HNF1B HOXD1 HOXD3 HOXD4 HP HR HSD17B2 HSD17B8 HSPA1A HYI ICAM2 ICAM5 IFITM1 IFNLR1 IGFBP2 IGFBP4 IGFL2 IL11 IL17D ZNF875

Column: 41388_2024_3115_MOESM2_ESM.pdf-90-IL23A
Genes (31): CRACDL IL4I1 INKA1 IP6K3 IRF5 IRF9 ISM2 ITGA3 ITGAL ITGB1 ITGB4 ITIH3 ITIH4 ITIH5 ITPR1 ITPR3 JAG2 JAK3 JDP2 JUP KBTBD4 KCNC4 KCNK13 KCTD13 KDM4A KIF1A KIF21B KIF3C KLC3 KLF13 KLHL14

Column: 41388_2024_3115_MOESM2_ESM.pdf-91-KLHL23
Genes (30): KLK6 KNDC1 KNG1 KREMEN1 KREMEN2 KRT15 L1CAM LAIR2 LAMA3 LAMB3 LAPTM5 LARGE2 LARP6 LCK LCN10 LCN15 LCN2 LDLRAD1 LDLRAD2 LENG8 LETMD1 LGALS3 LGALS7B LGI4 LGSN LIF LIM2 LIPH LMTK3 LRP4

Column: 41388_2024_3115_MOESM2_ESM.pdf-92-LRRC57
Genes (32): LRRK1 LTBP4 LY96 LYZ MARCKS MARVELD3 MBL2 MBP MCHR1 MDK MEGF6 MFAP2 MICAL2 MISP MLXIPL MMP7 MOAP1 MOGAT1 MPP1 MPP7 MPZ MT1G MTCL1 MTHFD2 MUC13 MUC20 MUC5AC MUC5B MVP MYBPHL MYC MYH14

Column: 41388_2024_3115_MOESM2_ESM.pdf-93-MYO10
Genes (31): COXFA4L2 MYO15B MYO19 MYO1A N4BP2L1 NAIF1 NANOS1 NCMAP NDRG4 NECTIN4 NEGR1 NEO1 NFE2L3 NGFR NKG7 NKX6-3 NMNAT3 NOA1 NOL4 NOS2 NOTCH1 NOTUM NOXA1 NPAS2 NPIPA1 NPIPA5 NPIPA7 NQO1 NRIP2 NT5DC3 NT5E

Column: 41388_2024_3115_MOESM2_ESM.pdf-94-NT5M
Genes (29): NTSR1 NUPR1 OAS1 ODF2 OGDHL OSBPL10 OSBPL2 OSCAR OTUB2 OXT PACS2 PAK1 PALLD PAX6 PBXIP1 PCOLCE PCYOX1L PDCD1 PDE9A PDGFA PDLIM4 PFKFB2 PGC PHKA2 PHYKPL PIEZO2 PIGW PIP4P2 PIP5K1B

Column: 41388_2024_3115_MOESM2_ESM.pdf-96-PTK6
Genes (30): PTPN3 PTPRJ RAB15 RAB25 RAB2B RALGPS1 RAMP2 RAPGEF3 RARRES2 RASA4 RASAL1 RASD1 RASSF3 RBM47 RBMS2 RBP1 RBPMS2 RDH10 RENBP RGMB RGR RGS10 RHPN1 RIMBP3C RIPK4 RLBP1 RNF157 RORC RSPH10B RTBDN

Column: 41388_2024_3115_MOESM2_ESM.pdf-97-RTL8C
Genes (32): RTN4RL2 RUNX1 S100A14 S100A3 S100P SALL1 SAMD11 SAT1 SBK2 SBK3 SCN1A SCN1B SCNN1A SDCBP2 SEC14L6 SEL1L3 SEMA6A SERINC2 SERPINA11 SERPINA3 SERPINB8 SERPINE2 SEZ6L2 SFRP5 SFT2D3 SGPL1 SH2D3A SH2D4A SH2D5 SH3BGRL SH3RF1 SHC4

Column: 41388_2024_3115_MOESM2_ESM.pdf-98-SHE
Genes (31): SHISA4 SHISA8 SHROOM2 SIAE SIM2 SIN3A SLC12A3 SLC13A3 SLC17A2 SLC22A31 SLC25A25 SLC26A9 SLC27A1 SLC2A4 SLC30A1 SLC41A1 SLC44A3 SLC47A1 SLC4A11 SLC52A3 SLC6A14 SLC7A1 SMARCA2 SMIM11 SMPDL3B SNAI3 SOCS3 SORBS1 SOWAHB SOX9 SPATA21

Column: 41388_2024_3115_MOESM2_ESM.pdf-99-SPECC1
Genes (31): SPINT1 SPN SPOCK2 SPON2 SPTBN1 SPTSSB SPX SQOR SRRM3 SSC4D STAB1 STAG3 STAT3 STC2 STN1 STOM STPG3 STRA6 STXBP1 SULF2 SULT1C2 SULT2B1 SUSD3 SYNE2 SYNE3 SYNGR3 SYT5 TAGLN2 TANC1 TAPBP TBC1D30

Column: 41388_2024_3115_MOESM2_ESM.pdf-100-TBC1D3L
Genes (31): DYNLT2B LDAF1 MYO18A STING1 TBX10 TCP10L TCP11L2 TDRKH TEP1 TEX30 TFEB TGFA TGM2 TIE1 TIMP2 TINAGL1 TJP3 TLCD4 TLDC2 TM4SF19 TMC4 TMC7 TMCO6 TMEM125 TMEM140 TMEM151A TMEM268 TMEM45B TMEM59L TNFAIP1 TNFRSF11A

Column: 41388_2024_3115_MOESM2_ESM.pdf-101-TNFRSF13C
Genes (25): TNFRSF21 TNFSF14 TNS4 TOX3 TPPP TRAPPC6A TRIM29 TRIM50 TRPV3 TRPV4 TRUB2 TSPAN1 TSPAN31 TSPAN8 TTC39C TTC7B TTYH1 TUB TUBB1 TUBB6 TUT1 TXNIP UBASH3B UBXN10 UGT1A6

Column: 41388_2024_3115_MOESM2_ESM.pdf-102-UGT1A7
Genes (28): UNC5CL UNC93A URB1 UROC1 USHBP1 USP2 USP3 VAV3 VDR VPS35L VPS37B WAS WBP2 WDR97 WNT7B WNT8B XIRP2 YPEL5 YRDC ZAP70 ZBTB25 ZFP36 ZHX1 ZMYND15 ZNF16 ZNF419 ZNF425 ZNF460

Column: 41388_2024_3115_MOESM2_ESM.pdf-103-ZNF542P
Genes (5): ZNF703 ZNF8 ZNF862 ZNHIT3 ZSWIM6

Column: 41388_2024_3115_MOESM2_ESM.pdf-105-ADAMTS2
Genes (32): ADAP2 ADGRA3 ADH4 ADH6 ADM5 ADNP ADNP2 ADPRHL1 ADSS2 AEBP2 AFDN AFG1L AFM AGAP4 AGBL3 AGGF1 AGTPBP1 AHNAK AHR AIFM3 AKAP13 AKAP7 AKR1D1 AKR7A2 ALDH1A1 ALDH3A2 ALDH5A1 ALDH6A1 ALG10 ALG10B ALG11 PALM2AKAP2

Column: 41388_2024_3115_MOESM2_ESM.pdf-108-ATP2B4
Genes (32): ATP9A ATPAF1 ATRX ATXN7L3 AUH B3GALT9 B4GALNT2 B4GALNT3 B4GALT1 B4GALT6 BABAM1 BAG5 BAIAP3 BARD1 BATF BAZ1B BBS1 BBS10 BBS4 BCAM BCL10 BCL11B BCL7C BHLHE40 BICDL1 BIRC3 BIRC6 BLM BLOC1S5 BMF RDH5 SPMIP1

Column: 41388_2024_3115_MOESM2_ESM.pdf-110-CANX
Genes (30): CAPG CAPN12 CAPN7 CAPRIN1 CARF CARMIL1 CARMIL2 CARNMT1 CASP3 CASP6 CASTOR1 CAT CATSPERG CAVIN2 CBFA2T3 CBLC CBX1 CBX5 CBX6 CBX7 CCAR1 CCDC122 CCDC142 CCDC146 CCDC170 CCDC174 CCDC183 CCDC191 CCDC25 VMA22

Column: 41388_2024_3115_MOESM2_ESM.pdf-111-CCDC30
Genes (32): CCDC43 CCDC47 CCDC93 CCNG1 CCNI CCNJL CCNT1 CCT2 CCZ1 CD101 CD164 CD24 CD300A CD302 CD46 CD7 CD74 CD83 CD8A CD8B CDC23 CDC26 CDC42EP4 CDC42EP5 CDCA2 CDH1 CDH15 CDK19 CDK5RAP2 CDK6 CDK7 CDKN2AIP

Column: 41388_2024_3115_MOESM2_ESM.pdf-112-CELSR1
Genes (32): CENPF CENPH CENPI CENPK CENPL CENPN CENPS CENPS-CORT CEP152 CEP192 CEP350 CEP57L1 CEP78 CERCAM CFAP44 CFAP65 CFAP74 CFAP97 CFB CGNL1 CHCHD2 CHD2 CHD6 CHD8 CHDH CHN1 CHRNA5 CHST9 CIAO1 CIPC CIRSR CITED2

Column: 41388_2024_3115_MOESM2_ESM.pdf-113-CKAP2
Genes (31): CLDN12 CLDN19 CLDN3 CLEC2L CLHC1 CLINT1 CLK1 CLK4 CLMN CLNS1A CLTC CMBL CMC4 CMTM6 CMTR2 CNBD2 CNDP1 CNOT1 CNOT10 CNOT4 CNOT6 CNP CNPY3-GNMT CNTF CNTLN CNTNAP3 COA5 COBL COG3 COL16A1 COL18A1

Column: 41388_2024_3115_MOESM2_ESM.pdf-114-COL9A3
Genes (32): COMMD2 COMMD4 COMP COPB2 COPS9 COQ7 CORT COX11 CP CPLX2 CPNE3 CPSF2 CPSF3 CPSF4L CPT1A CPT1B CREB1 CREBL2 CREG1 CRIM1 CRIP1 CRLF1 CRNKL1 CRYBB2 CRYBG3 CRYZL1 CSDE1 CSE1L CSGALNACT1 CSTF2T CSTF3 CTDSP2

Column: 41388_2024_3115_MOESM2_ESM.pdf-115-CTDSPL2
Genes (30): CTNNB1 CTNNBIP1 CTR9 CTSC CTSS CTSV CUL1 CWF19L2 CXCL2 CXCL5 CYB561 CYP26B1 CYP2J2 CYP2R1 CYP2S1 DAAM1 DARS1 DCAF16 DCAF6 DCDC2 DCUN1D4 DDAH1 DDHD2 DDI2 DDO DDR1 DDX1 DDX18 DDX20 DDX23

Column: 41388_2024_3115_MOESM2_ESM.pdf-116-DDX42
Genes (32): DDX52 DDX6 DENND1B DENND6A DENR DEPDC1 DEPDC1B DET1 DGAT1 DGCR6L DGLUCY DHFR DHFR2 DHRS2 DHX15 DHX33 DHX40 DHX57 DHX9 DICER1 DIS3L DKK1 DLD DLG1 DLG3 DMD DMGDH DMKN DNAH3 DNAJA1 DNAJB13 DNAJB6

Column: 41388_2024_3115_MOESM2_ESM.pdf-117-DNAJC13
Genes (32): DNAJC22 DNAJC25 DNAJC5G DNHD1 DNMT3B DOC2A DOCK1 DOCK7 DOCK9 DOK2 DOK4 DOP1A DPEP1 DPY19L4 DQX1 DRC7 DSC2 DSCC1 DSG1 DSG2 DSN1 DSTYK DTL DTX4 DUOXA1 DYNC1LI1 DYNC2LI1 DYSF DZIP3 E2F7 E2F8 EBLN2

Column: 41388_2024_3115_MOESM2_ESM.pdf-118-ECPAS
Genes (31): EDRF1 EED EEF1B2 EFCAB11 EFCAB8 EFL1 EGF EGLN3 EHBP1L1 EHF EHHADH EID2B EIF2AK2 EIF3A EIF3J EIF4B ELAC1 ELF1 ELF2 ELF3 ELF5 ELK1 ELK4 ELL2 ELMOD1 EML5 EMX1 ENAH ENC1 ENOX2 ENY2

Column: 41388_2024_3115_MOESM2_ESM.pdf-119-EPB41
Genes (30): EPHA10 EPHX4 EPM2AIP1 EPS15 EPS8L1 ERAP2 ERBB2 ERBB3 ERCC5 ERCC6L ERI2 ESCO2 ESPL1 ESPN ESRP1 ETAA1 ETF1 ETFB EVC EVPL EVPLL EXO1 EXOC3 EXOC5 EXOC6 EXOC6B EXOSC9 EZH2 EZR F11

Column: 41388_2024_3115_MOESM2_ESM.pdf-120-FAAH2
Genes (27): CYRIB DIPK1A EEIG1 FADS2 FAHD1 FAIM FAM107B FAM110C FAM111A FAM133B FAM13B FAM151B FAM168B FAM169A FAM184A FAM217B FAM3B FAM81A FHIP1A IQANK1 LRATD2 MIMS1 SACK1A TAFA5 TASOR TIMCC ZBED8L

Column: 41388_2024_3115_MOESM2_ESM.pdf-121-FAM8A1
Genes (31): FAN1 FANCA FANCD2 FANCI FARP2 FASTKD1 FASTKD2 FASTKD3 FBN3 FBXL3 FBXL5 FBXO21 FBXO4 FBXO45 FCGRT FDXACB1 FEM1B FERMT1 FERMT2 FEZ2 FGD3 FGL1 FIGNL1 FIGNL2 FKBP1B FKBP3 FKBP5 FKTN FLRT2 FLVCR1 FMN1

Column: 41388_2024_3115_MOESM2_ESM.pdf-122-FMN2
Genes (31): CEP20 FMNL3 FMR1 FNDC11 FNTA FOXO3 FPGT-TNNI3K FRAS1 FREM1 FRS2 FRYL FRZB FSTL3 FTCDNL1 FUBP1 FUT2 FXN FXR1 FXYD2 FXYD3 FXYD4 FYB2 FZD4 FZD6 G3BP1 GALNS GALNT11 GALNT4 GALNT6 GARNL3 GAS2

Column: 41388_2024_3115_MOESM2_ESM.pdf-123-GAS6
Genes (31): GATA5 GATA6 GATAD1 GATC GATM GBP1 GCA GCC2 GCM1 GCSH GDAP1 GDF9 GDNF GDPD5 GEN1 GFM2 GFOD1 GGCT GGNBP2 GGT6 GID4 GIGYF2 GINS1 GINS2 GINS4 GIPC2 GJC3 GLA GLCE GLE1 GLO1

Column: 41388_2024_3115_MOESM2_ESM.pdf-124-GLOD5
Genes (31): GLT1D1 GLYATL2 GNAI1 GNG10 GNL2 GNMT GNPNAT1 GOLGA1 GOLGA5 GOLGA6L22 GOLGA8A GOLGA8B GOPC GORAB GPATCH1 GPATCH2L GPATCH4 GPNMB GPR132 GPR143 GPR153 GPSM2 GPX2 GPX7 GRAMD1B GRB14 GREB1 GRK3 GRPEL2 GSAP GSDMD

Column: 41388_2024_3115_MOESM2_ESM.pdf-125-GSTA1
Genes (30): GSTA2 GSTA4 GSTCD GSTM2 GSTT1 GTF2H1 GTF2H3 GTF2I GTPBP10 GXYLT2 H2AZ2 H6PD HAO1 HAUS1 HAUS4 HBP1 HBS1L HDHD2 HDLBP HEATR4 HEATR5B HECTD1 HEG1 HELB HELLS HELZ HEPACAM HERC1 MACROH2A2 QTMAN

Column: 41388_2024_3115_MOESM2_ESM.pdf-126-HERC2P2
Genes (29): H2AC13 H2AC19 H2BC12 HERC3 HEY1 HGFAC HHAT HHEX HINT3 HIP1R HIPK3 HJURP HLF HMGB2 HMGN4 HNF1B HNMT HNRNPA1 HNRNPH1 HNRNPH2 HNRNPR HNRNPU HNRNPUL1 HOOK1 HOOK2 HOXA5 HOXD1 HOXD10 HOXD9

Column: 41388_2024_3115_MOESM2_ESM.pdf-127-HS3ST4
Genes (32): CILK1 HSD17B2 HSDL2 HSP90AA1 HSPA1B HSPA8 HSPB6 HSPD1 HTR1D HYAL1 IARS2 ICAM2 ICOSLG ID4 IDNK IFIH1 IFNLR1 IFT25 IFT46 IGFALS IGFL2 IGSF23 IHH IK IKBKE IL12RB2 IL18RAP IL1R1 IL1R2 IL22RA1 IMPA2 IMPACT

Column: 41388_2024_3115_MOESM2_ESM.pdf-128-IMPAD1
Genes (31): IMPDH2 INIP INO80B INSIG2 IPO11 IQCK ISOC1 ISX ISY1 ITGA6 ITGAL ITIH5 ITPR2 ITPRID2 ITPRIPL2 ITSN1 JADE3 JAK1 JRK KANK1 KANK4 KAT14 KATNBL1 KBTBD6 KBTBD7 KCTD1 KCTD18 KCTD20 KCTD3 KLHL27 PLA2G4B

Column: 41388_2024_3115_MOESM2_ESM.pdf-129-KDELC2
Genes (32): CFAP92 CRACDL DENND11 KDF1 KDM3A KDM5A KIAA1586 KIF11 KIF12 KIF13A KIF15 KIF1A KIF4A KIFBP KIFC1 KITLG KIZ KLC3 KLHL14 KLHL31 KLHL36 KLHL9 KLK6 KNG1 KNTC1 KPNB1 KRABD2 KRAS KRCC1 KREMEN1 KRIT1 KRT17

Column: 41388_2024_3115_MOESM2_ESM.pdf-130-KRTAP5-AS1
Genes (30): L2HGDH LACTB2 LAMA3 LAMB2 LAMB4 LAMC1 LAMP2 LAP3 LARGE2 LARS1 LATS1 LBR LCA5 LCN12 LCN2 LCP1 LDB3 LDLRAD1 LDLRAD4 LEPROT LGR5 LGSN LIAS LIG1 LIMA1 LIME1 LIMK2 LIMS1 LIMS4 LIN7C

Column: 41388_2024_3115_MOESM2_ESM.pdf-132-LMNB1
Genes (31): LMTK3 LNPEP LNPK LOXL4 LPGAT1 LRBA LRIF1 LRIG2 LRP6 LRRC3 LRRC37A2 LRRC8B LRRFIP1 LSM11 LSM12 LSM6 LUC7L LYAR LYNX1 LYRM7 LYZ LZTFL1 MAL2 MAML3 MAMSTR MAN1A1 MAP2K6 MAP3K1 MAP3K2 MAP3K4 MAP3K8

Column: 41388_2024_3115_MOESM2_ESM.pdf-133-MAP4K4
Genes (30): MARVELD3 MAT2A MBLAC2 MBNL3 MBP MBTD1 MBTPS1 MCCC1 MCHR1 MCIDAS MCM4 MCM5 MDK MDM2 MDN1 MED1 MED7 MEGF6 MEGF8 MELK MELTF MERTK MEST METTL14 MFAP1 MFF MFSD8 MGA MGAT5 SAXO6

Column: 41388_2024_3115_MOESM2_ESM.pdf-134-MIER3
Genes (27): MIOS MIS18A MIS18BP1 MKNK1 MLH3 MLIP MLLT1 MLLT3 MLLT6 MMACHC MMS22L MOB3C MORN2 MORN3 MPC2 MPHOSPH6 MPP7 MPZ MRE11 MREG MRFAP1L1 MROH6 MRPL1 MRPL30 MRPS31 MRTFB PALS1

Column: 41388_2024_3115_MOESM2_ESM.pdf-135-MSH2
Genes (32): MSH3 MSH6 MSL2 MSLN MSRA MTERF1 MTERF2 MTF1 MTIF2 MTR MTSS1 MTTP MTURN MTUS1 MTX2 MUC3A MX1 MYBPC3 MYBPHL MYH10 MYH14 MYH15 MYH3 MYLK4 MYNN MYO10 MYO18B MYO1B MYO5B MYO5C N4BP2 SAPCD1

Column: 41388_2024_3115_MOESM2_ESM.pdf-136-N4BP2L2
Genes (32): NANOS1 NBEA NBN NBR1 NCAPG2 NCBP1 NCBP2 NCK1 NCMAP NCOA1 NCOA2 NCOA3 NCOA4 NCOA7 NCR3LG1 NDRG2 NDUFB1 NDUFB2 NEB NEBL NEDD9 NEK11 NEK2 NEK3 NEK4 NEMP2 NEO1 NEURL3 NFATC2 NFATC2IP NFE2 NUCLEOLIN

Column: 41388_2024_3115_MOESM2_ESM.pdf-137-NFE2L3
Genes (30): NFIC NFKB1 NFKBID NFKBIZ NFU1 NFXL1 NGLY1 NHLRC2 NIFK NINL NIPAL1 NIPAL2 NIPSNAP3B NKD2 NKG7 NKRF NME7 NME9 NMI NMRAL1 NMRK1 NOC3L NOL11 NOL7 NOTCH1 NPHP4 NPM1 NPR1 NR1D2 NR1H4

Column: 41388_2024_3115_MOESM2_ESM.pdf-138-NR2C2
Genes (32): NRARP NRBF2 NRG4 NSA2 NSL1 NT5DC4 NT5E NTAN1 NUBPL NUCKS1 NUDT21 NUDT4B NUDT6 NUF2 NUFIP2 NUP107 NUP35 NUP50 NUP54 NUSAP1 NXT2 NYX OAS3 OBSL1 OCLN OFD1 OGFRL1 OIP5 OMA1 ORC2 ORC3 ORC5

Column: 41388_2024_3115_MOESM2_ESM.pdf-139-OSBPL9
Genes (29): OSGEPL1 OTUD3 OTUD7B OXR1 PAGE5 PAK1 PALB2 PALM2AKAP2 PALMD PAXIP1 PBK PBRM1 PCLAF PCMTD2 PCNT PCSK5 PCTP PCYOX1 PCYT1B PDCL PDK1 PDS5A PDZK1 PEG3 PELI3 PEX11A PEX2 PFKL PGBD1

Column: 41388_2024_3115_MOESM2_ESM.pdf-140-PGBD2
Genes (31): KLHL23 NPIPA8 PGC PGM2 PHAX PHF20 PHF6 PHKB PHLPP1 PHTF2 PI4K2B PIEZO2 PIGM PIGN PIGW PIGY PIGZ PIH1D2 PIK3AP1 PIK3R1 PIK3R3 PIK3R4 PKD2 PKN2 PKNOX1 PLAG1 PLBD1 PLCD1 PLD1 PLEKHA6 PLEKHA7

Column: 41388_2024_3115_MOESM2_ESM.pdf-141-PLEKHB1
Genes (32): PLEKHF2 PLK4 PLPP1 PLXDC2 PM20D2 PMM1 PNCK PNPLA3 PNRC2 POLA1 POLD3 POLE POLE3 POLN POLR2B POLR2M POLR3B POMZP3 POP1 POU2F1 PPARA PPARGC1A PPIL6 PPIP5K2 PPL PPP1CB PPP1R14D PPP1R2 PPP1R21 PPP1R3C PPP2CA PPP2R5D

Column: 41388_2024_3115_MOESM2_ESM.pdf-142-PPP4R2
Genes (31): PPP4R3B PPP6R3 PRB3 PRC1 PRDM10 PRDM15 PRDM16 PRELID3A PRELID3B PRF1 PRIM1 PRIM2 PRKAB2 PRKAG1 PRKAR1B PRKCI PRKCQ PRKD3 PRKDC PRMT3 PRPF38A PRPF38B PRPF39 PRPF6 PRR14L PRRG1 PRRG2 PRRG4 PRSS23 PRSS36 PRXL2C

Column: 41388_2024_3115_MOESM2_ESM.pdf-143-PSCA
Genes (31): PSMA4 PSMB9 PSMC1 PSMC2 PSMC6 PSMD1 PSPC1 PSRC1 PSTPIP1 PTBP2 PTGFRN PTGIR PTGR1 PTGR2 PTK7 PTN PTPN11 PTPN12 PTPN18 PTPN2 PTPN21 PTPRG PTPRH PTPRJ PURB PUS3 PVRIG PXMP2 PYCARD PYURF QDPR

Column: 41388_2024_3115_MOESM2_ESM.pdf-144-QRICH2
Genes (31): EGLN2 QSER1 R3HCC1L RAB13 RAB15 RAB19 RAB28 RAB33B RAB3IP RAB4A RAB6A RAB8B RACGAP1 RAD51AP1 RAD51D RALGAPA2 RALGPS1 RALGPS2 RAP1A RAPGEF5 RAPGEF6 RARRES2 RARS1 RARS2 RASA2 RASSF6 RASSF7 RAVER2 RBBP9 RBL1 RBL2

Column: 41388_2024_3115_MOESM2_ESM.pdf-145-RBM12
Genes (32): RBM12B RBM27 RBM43 RBM47 RBM48 RBM7 RBMXL1 RBPJ RC3H1 RCN1 RCN2 RCN3 RDH14 RECK REL RELCH RELL1 REXO5 RFC1 RFC5 RFK RFX7 RFXAP RGN RGPD5 RGPD6 RGPD8 RGR RHBG RHOU RIBC1 RLIM

Column: 41388_2024_3115_MOESM2_ESM.pdf-146-RMI2
Genes (30): HNRNPH2 RMND1 RNASEH2B RND1 RNF128 RNF130 RNF138 RNF146 RNF169 RNF19A RNF20 RNF207 RNF38 RNF39 RNF8 RNGTT RP2 RPAIN RPAP2 RPL22 RPL3 RPL36A RPL7 RPL7L1 RPL9 RPS10-NUDT3 RPS6KA5 RPS6KC1 RRM1 RRN3

Column: 41388_2024_3115_MOESM2_ESM.pdf-147-RSL1D1
Genes (31): RSPH14 RSRP1 RTKN2 RTL10 RYBP RYK S100A14 S1PR2 S1PR5 SALL1 SALL2 SAMD4A SAMHD1 SAP30L SAR1A SBF2 SBK2 SBSPON SCN11A SCYL3 SDCBP2 SDHD SEC11C SEC14L2 SEC14L4 SEC14L6 SECISBP2L SECTM1 SEH1L SEL1L3 SELENOI

Column: 41388_2024_3115_MOESM2_ESM.pdf-148-SEMA4A
Genes (31): SEMA6A SEMA6C SENP1 SENP2 SENP5 SEPSECS SERBP1 SERINC1 SERINC5 SERPINA3 SERPINA4 SERPIND1 SESN1 SETD6 SETDB1 SETDB2 SEZ6L2 SF3B1 SFR1 SFXN2 SGK3 SGPL1 SH2D4A SH2D6 SH3BGRL SH3BGRL2 SH3BP4 SHANK3 SHLD2 SHPRH SHROOM1

Column: 41388_2024_3115_MOESM2_ESM.pdf-149-SHROOM2
Genes (32): SHTN1 SIAE SIGLEC1 SIK2 SIRT1 SIRT5 SKAP2 SKIL SLC11A2 SLC12A3 SLC13A3 SLC18B1 SLC22A31 SLC22A5 SLC23A1 SLC25A30 SLC25A45 SLC25A46 SLC26A5 SLC27A2 SLC29A4 SLC2A3 SLC2A4RG SLC30A10 SLC30A3 SLC30A9 SLC35A1 SLC35A3 SLC35B3 SLC35E3 SLC36A4 SLC38A9

Column: 41388_2024_3115_MOESM2_ESM.pdf-150-SLC39A6
Genes (28): ATP5F1E PTGDR SLC44A1 SLC44A3 SLC46A1 SLC52A3 SLC5A11 SLC5A9 SLC6A11 SLC6A14 SLC6A8 SLC7A7 SLFN13 SLIRP SMAD9 SMARCA5 SMARCE1 SMC1A SMCHD1 SMDT1 SMG1 SMIM20 SMIM5 SMN1 SMPDL3B SMTNL2 SNAI3 SNCAIP

Column: 41388_2024_3115_MOESM2_ESM.pdf-151-SNHG26
Genes (29): SNRK SNRNP48 SNRPB2 SNRPD2 SNRPN SNTB1 SNURF SNW1 SNX14 SNX2 SNX30 SNX32 SNX6 SNX9 SOCS5 SOCS6 SOD2 SON SORBS1 SORBS2 SORD SORL1 SORT1 SOWAHB SOX30 SP110 SP140L SP3 SPAG16

Column: 41388_2024_3115_MOESM2_ESM.pdf-152-SPAG5
Genes (30): MISFA SPATA6 SPC25 SPECC1 SPG11 SPIB SPIDR SPIRE1 SPIRE2 SPNS1 SPP1 SPR SPRTN SPRYD4 SPTLC3 SPTY2D1 SRBD1 SRRM3 SRSF1 SRSF11 SRSF3 SRSF7 SS18L1 SSC4D SSX2IP ST8SIA1 STAG2 STARD13 STAT1 STMN1

Column: 41388_2024_3115_MOESM2_ESM.pdf-154-TBC1D4
Genes (31): DYNLT2 TBC1D5 TBC1D9B TBL1XR1 TCEA3 TCEAL1 TCEANC2 TCERG1 TCF12 TCF25 TCF7L2 TCTN2 TDG TDP2 TDRD7 TEDC2 TENT4A TERF1 TESK2 TET1 TET3 TEX10 TEX2 TF TFAM TFDP2 TFEB TFRC TGFA TGFBR2 TGM4

Column: 41388_2024_3115_MOESM2_ESM.pdf-155-TGOLN2
Genes (31): PTGDR TGS1 THAP6 THG1L THSD4 THUMPD3 TICRR TIFA TIMM21 TIMM8A TINAG TINAGL1 TIPIN TJP3 TM2D2 TM4SF4 TMA16 TMC4 TMCO4 TMEM117 TMEM121 TMEM123 TMEM135 TMEM141 TMEM14A TMEM168 TMEM17 TMEM170B TMEM181 TMEM200A TMEM218

Column: 41388_2024_3115_MOESM2_ESM.pdf-157-TOP2B
Genes (30): TOPORS TOX3 TPH1 TPMT TPR TPX2 TRA2A TRAF2 TRAF6 TRANK1 TRAPPC2B TREH TRIL TRIM10 TRIM13 TRIM15 TRIM2 TRIM24 TRIM56 TRIM58 TRIM59 TRIP11 TRIP12 TRMO TRMT10A TRMT10C TRMT5 TRNAU1AP TRPC7 TRPM7

Column: 41388_2024_3115_MOESM2_ESM.pdf-158-TRPV4
Genes (28): IFT70A TSNAX TSPAN8 TSSK4 TTC1 TTC12 TTC14 TTC21B TTC22 TTC27 TTC39C TTC7B TTLL10 TTYH1 TUBA3D TUG1 TUSC3 TUT4 TUT7 TXNRD3 TYW1 UBD UBE3A UBE3C UBE4A UBR1 UBR2 UBR3

Column: 41388_2024_3115_MOESM2_ESM.pdf-159-UBXN10
Genes (30): UBXN2A UBXN2B UGCG UGGT1 UGT1A9 UHMK1 UNC119B UNC5C UNC93A UNKL UPF3B UPRT USP14 USP16 USP28 USP33 USP34 USP40 USP48 USP49 USP5 USP53 USP7 USP8 USPL1 UTP20 UTP23 UTP25 VANGL1 VCAN

Column: 41388_2024_3115_MOESM2_ESM.pdf-160-VCP
Genes (30): VEZF1 VIRMA VMO1 VPS13B VPS13D VPS35 VPS36 VPS4B VPS8 VRK1 VTA1 VWA1 WAPL WASF3 WASHC2C WDCP WDHD1 WDR31 WDR44 WDR48 WDR75 WNK1 WRN WWC2 WWC3 XAF1 XPNPEP2 XPO1 XRCC2 XXYLT1

Column: 41388_2024_3115_MOESM2_ESM.pdf-161-YAP1
Genes (31): YEATS4 YIPF3 YIPF5 YPEL2 YTHDC2 YY1 ZACN ZBED8 ZBTB10 ZBTB34 ZBTB37 ZBTB40 ZBTB44 ZBTB8A ZC3H12A ZC3H13 ZC3H7A ZCCHC10 ZCCHC14 ZCCHC2 ZCCHC4 ZCCHC8 ZDBF2 ZDHHC2 ZDHHC21 ZDHHC23 ZDHHC6 ZFAND1 ZFHX3 ZFP30 ZFR

Column: 41388_2024_3115_MOESM2_ESM.pdf-162-ZFY
Genes (30): ZBTB35 ZG16B ZIM2 ZKSCAN1 ZKSCAN2 ZKSCAN3 ZKSCAN4 ZKSCAN8 ZNF101 ZNF106 ZNF12 ZNF134 ZNF140 ZNF146 ZNF155 ZNF169 ZNF174 ZNF197 ZNF211 ZNF217 ZNF22 ZNF223 ZNF224 ZNF225 ZNF227 ZNF230 ZNF236 ZNF24 ZNF264 ZNF280D

Column: 41388_2024_3115_MOESM2_ESM.pdf-163-ZNF283
Genes (31): ZNF304 ZNF322 ZNF326 ZNF337 ZNF33B ZNF343 ZNF382 ZNF385B ZNF395 ZNF397 ZNF41 ZNF416 ZNF417 ZNF443 ZNF45 ZNF473 ZNF507 ZNF517 ZNF530 ZNF543 ZNF544 ZNF551 ZNF556 ZNF558 ZNF572 ZNF587 ZNF587B ZNF606 ZNF619 ZNF620 ZNF621

Column: 41388_2024_3115_MOESM2_ESM.pdf-164-ZNF629
Genes (29): ZNF638 ZNF644 ZNF652 ZNF664 ZNF691 ZNF70 ZNF71 ZNF749 ZNF75A ZNF761 ZNF765 ZNF766 ZNF772 ZNF776 ZNF786 ZNF850 ZNF852 ZNRF2 ZP3 ZRANB3 ZSCAN21 ZSCAN22 ZSCAN26 ZSCAN30 ZSCAN31 ZSWIM9 ZW10 ZYG11B ZZZ3

Column: 41388_2024_3115_MOESM2_ESM.pdf-166-ALB
Genes (32): ALDOC ALG14 ALPL AMIGO3 AMPD3 ANGPTL4 ANGPTL6 ANGPTL8 ANK2 ANKRD1 ANKRD13B ANKRD35 ANKRD9 ANTXR2 ANXA6 AOC2 AP1M1 APOA4 AQP6 AQP7 AQP8 ARAP3 AREG ARHGAP10 ARHGAP23 ARHGAP40 ARHGDIB ARID2 ARID4B ARL17B ARL5B ARL8A

Column: 41388_2024_3115_MOESM2_ESM.pdf-167-ARMC6
Genes (32): ARRB1 ARRDC4 ARSG ASAP3 ASB13 ASB4 ASB9 ASCL5 ASPH ATG4D ATP2B2 ATP6V0D1 ATP6V1B1 ATP8A1 ATP8B2 AXL B3GNT8 B3GNT9 BAG3 BAHCC1 BAMBI BBS5 BCAT1 BCL6B BEAN1 BEND7 BEST1 BFSP1 BGN BIN1 GET3 QTGAL

Column: 41388_2024_3115_MOESM2_ESM.pdf-168-BIRC7
Genes (29): BIVM BMP4 BMPR1B BOC BOLA2B BRAT1 BRSK1 BRSK2 BSG BTBD16 C1QTNF6 C2CD2L C8G CA14 CACNA2D4 CACNG4 CADM1 CADM4 CALHM2 CAPN3 CAPN5 CAPN9 CAPRIN2 CAPZA2 CASZ1 CAVIN1 CBR1 CCDC102A MEF2B

Column: 41388_2024_3115_MOESM2_ESM.pdf-169-CCDC113
Genes (31): CCDC187 CCDC74A CCDC74B CCNB1IP1 CCND2 CCND3 CCNE1 CCNO CCPG1 CD109 CD36 CD3D CD3G CD4 CD55 CD70 CD9 CDC34 CDCP1 CDH16 CDH2 CDK14 CDKL1 CDKN1A CDKN2A CDKN2B CDR2L CDX2 CEBPB CELF3 CELSR3

Column: 41388_2024_3115_MOESM2_ESM.pdf-170-CETP
Genes (30): CFAP58 CHAC1 CHCHD10 CHD3 CHI3L1 CHRND CHST15 CHSY3 CIDEC CILP2 CKB CKLF CKM CKMT1B CKMT2 CLCF1 CLCN4 CLDN2 CLEC18A CLEC18B CLEC18C CLTB CLTRN CLU CMTM3 COL2A1 COL5A2 COL6A1 COLGALT2 CORO2B

Column: 41388_2024_3115_MOESM2_ESM.pdf-171-CORO6
Genes (29): CCN2 COTL1 COX20 CPA2 CPA5 CPED1 CPLX1 CPNE7 CPZ CREB3L3 CRIP3 CRYAB CRYBB3 CSDC2 CSF1 CSF1R CSNK2A3 CTCF CTDSPL CTH CTRL CYP17A1 CYP1A1 CYP21A2 CYP24A1 CYP27B1 CYP2B6 CYP2U1 CYP39A1

Column: 41388_2024_3115_MOESM2_ESM.pdf-172-CYTH1
Genes (30): DAB2 DAD1 DCAF15 DCDC1 DDA1 DDAH2 DDIT3 DDN DDOST DDR2 DDX28 DDX49 DEPP1 DGKH DHPS DIP2C DIRAS1 DIXDC1 DKK4 DLG4 DLK1 DLX1 DNAAF3 DNAH10 DNAJC12 DNAJC17 DNALI1 DNASE1L2 DNM1 DOC2B

Column: 41388_2024_3115_MOESM2_ESM.pdf-173-DOCK4
Genes (31): DOHH DPP4 DTX3 DUS2 DUSP1 DUSP4 DUSP5 DUSP6 DUSP7 DZIP1 EAPP EBF4 EBI3 ECM1 EEF1A2 EGFL7 EGR1 EHD2 EIF5A2 ELFN1 ELMO3 ELOF1 EMILIN1 EML2 EMP3 ENHO ENKUR EPB41L1 EPHA2 EPN3 EPPK1

Column: 41388_2024_3115_MOESM2_ESM.pdf-174-EPS8L3
Genes (30): ATOSB EREG ESAM ESYT3 EVA1C EXOC3L1 EXOSC6 EXTL1 F12 F13B F2R F2RL1 FABP3 FADS6 FAH FAIM2 FAM131C FAM162B FAM167B FAM171A2 FAM181A FAM20A FAM222B FAM234B FAM241A FAM53B FAM78A FAM86B1 NALF2 NIBAN3

Column: 41388_2024_3115_MOESM2_ESM.pdf-175-FAM86FP
Genes (29): FBLN1 FBLN5 FBXL22 FBXL8 FCHO1 FES FETUB FGB FGD1 FGF17 FGFRL1 FHL2 FIBCD1 FILIP1L FITM1 FJX1 FKBP10 FKBP7 FMNL1 FNDC10 FNDC4 FOS FOSL2 FOXC1 FPGT FRAT1 FRMD3 FRMD5 FRY

Column: 41388_2024_3115_MOESM2_ESM.pdf-176-FSD1
Genes (31): FST FSTL4 FURIN FUT1 FUT8 FZD7 GADD45A GADD45B GALNT16 GATA2 GCKR GDF11 GDF15 GDI1 GGA1 GGH GGT5 GIP GJC2 GLCCI1 GLIPR1 GLIS2 GLRX GLYATL1 GNA11 GNG12 GOT1 GP1BB GPC1 GPC2 POFUT4

Column: 41388_2024_3115_MOESM2_ESM.pdf-177-GPCPD1
Genes (27): GPR162 GPR3 GPR35 GPR39 GPRC5C GPSM1 GPSM3 GRB10 GREB1L GRIN2C GRIP2 GRK5 GSDME GYS2 H2AC14 H2AC18 HAMP HAS3 HBA1 HBG2 HCN2 HES1 HES6 HHIPL2 HID1 HLA-E HLX

Column: 41388_2024_3115_MOESM2_ESM.pdf-178-HMGA1
Genes (31): HMX2 HOMER2 HOMER3 HPX HR HRC HSD17B8 HSF4 HSPA12A HSPB2 HSPB8 HSPG2 HTN3 ID1 ID3 IER2 IER5L IFITM1 IFITM10 IGDCC3 IGF2 IGFBP1 IGFBP2 IGFBP7 IGFBPL1 IGSF1 IL11 IL17B IL18 IL23A IL4R
